Paper: PMC12636112
Source: Rummagene, which extracts columns of genes from supplementary tables. Genes are given as human symbols even where the study used another organism, and not in the table's order.

Column: jgo-36-e114-s001.xls-jgo-36-e114-s001-Table_S1_The_median_and_range_for_PD-L1_and_TAICs_markers_expression_in_65_cases_of_UCS
Genes (5): CD274, CD163, CD4, CD8A, SDC1
